Paper: PMC5575666
Gene lists read by software from the paper's tables and supplementary files (Rummagene). Names were converted to human gene symbols, whatever the organism studied; row order is not kept.

Column: genes-08-00203-s001.xlsx-Table_S6-Unnamed_5
Caption: Click here for additional data file
Genes (245): AQP3, AGBL4, SLN, IGF1R, HADHA, LMOD2, PADI2, NREP, TPRKB, AK1, BARX2, FSD1L, ZNF608, ANGPTL2, PRKG1, SLC15A3, ATF4, B3GALNT1, MME, PITX3, LSMEM1, NRG4, ZNF385A, PRKD1, MACROD1, IGFN1, PSTPIP2, UBE2QL1, ACOT6, HES1, RSPO3, GK, PPP1R3D, ANKRD2, GAREM2, TRIM24, PDLIM1, MYL2, CDKN2C, LDHA, SLC25A34, MSTN, AP1S2, BCL2L2, KCNS3, MYOZ2, SMPX, ESRRB, ZBTB18, NT5C1A, TECR, TUBAL3, SNTB1, LRP5, SMIM12, MYOM3, ESD, CAPZB, MYH6, ACTC1, SLC35F1, KCNJ11, TMEM120A, PDXK, BEX1, GJA9, RNF130, FBXO32, SESTD1, LMCD1, ADSS1, DDO, CPT1B, PKM, PLA2G7, FKBP1A, MAMDC2, SLC16A3, RNASEH2B, MLX, PLN, HSDL2, TXNIP, ITGB1BP2, NEURL1, NNT, KLHL13, PLPP7, GPRC5B, ARPP19, TMEM109, GPD2, PFN2, MB21D2, PHKG1, DNAJB1, DRAM1, CDH15, GSTM2, CLEC12A, ACTN2, ATP1B2, CASQ2, PIGC, ACADL, SETBP1, TIGD7, SVIP, TNNI1, TMSB10, SHISA2, CCDC136, IDH1, ABTB2, NFU1, FOLR2, MEOX1, SLC25A13, TBX3, GPI, SLC20A2, PDK1, SMARCD3, PRDX4, TSR2, HYPK, CRYAB, C22orf39, AMPD1, RSPRY1, TECRL, DNAJC7, ABCC9, CLCN4, PANK1, ETFDH, MYH10, DEAF1, ADAMTSL4, HOXA7, ACADM, SLC25A25, LRRC30, RAP1GDS1, GLUL, ATP1B1, MAVS, PGAM2, PFKFB1, ME3, SLC16A5, CZIB, CHCHD5, TRIM68, SMIM11, CSTB, PGK1, FAM13C, ANK3, GPX7, ATP1A4, DNAJA4, ACSS3, ADAM23, PEBP4, LMNB2, PPIA, BIVM, PBDC1, SLC16A1, INPP5A, MAZ, ALPK2, CARNS1, MCUB, ME2, MYBPH, NIPSNAP3A, ST8SIA2, DBT, PNPLA2, VASH1, L3MBTL2, SKP2, ALDH2, POC5, PFKL, FUT2, DHCR24, AKR1B1, CERS6, GPD1, CPOX, HRAS, UBE2D4, SLC30A1, GPAM, CSRP3, HOMER2, PLIN5, RPS28, MED4, FAABTP, PROSER2, ABHD18, BLVRB, TPI1, PPP2CA, SBK2, MAST2, ZFAND6, MLLT11, S100A1, FABP3, HOXD9, UBE2W, PTX3, SMIM8, USP13, FHOD3, TNIK, ABHD2, RND2, CINP, ROS1, STBD1, LY96, RCAN2, WIPI1, NEK3, IL13RA1, L3MBTL3, ACACB, LYSMD2, FZD10, CPT2, HSPB7, PAIP2B, PRKCA, SLC37A4, TSLIG3C, ATIC, IFNAR2, CFAP126, RETREG1
